Source: Rummagene, which extracts columns of genes from supplementary tables. Genes are given as human symbols even where the study used another organism, and not in the table's order.

Genes (17): ACTG1 AHSG APOA1 APOA4 AZGP1 C4A CFB CLU FGG GC GSN HP HPR PON1 RBP4 SERPINF2 TF
Column: 1477-7827-8-132.nxml--Gene
Caption: Slightly more than **1**  Identification by mass spectrometry of canine follicular fluid proteins separated by 2D-PAGEA2APACTGAHSGAPOA1APOA4AT3AZGP1C4CFBCLUFGGGCGSNHPHPRICAPON1RBP4TF

Paper: PMC2990747
